Source: Rummagene, which extracts columns of genes from supplementary tables. Genes are given as human symbols even where the study used another organism, and not in the table's order.

Genes (17): ATP6V1A, CACNA1G, CHRNA2, CHRNB2, GABRB3, GABRG2, GRIN1, HCN2, KCND2, KCNH1, KCNQ2, MTOR, PPARA, RHEB, SCN1A, SCN2A, SCN8A
Column: 41598_2024_Article_67594.nxml-Table_1-GOF_gene

Genes (47): ATP6V1A, CACNA1A, CACNA1D, CACNA1E, CACNA1G, CACNA1H, CHRNA2, CHRNA4, CHRNB2, EPM2A, FGF12, FGF13, GABRB3, GABRG2, GNAO1, GRIN2A, GRIN2B, HCN2, KCNA2, KCNB1, KCND2, KCNH1, KCNH2, KCNH5, KCNJ10, KCNQ2, KCNQ3, KCNQ5, KCNT1, KCNT2, KMT2E, MAST3, MTOR, PRDM8, RHEB, RNF13, SCN1A, SCN1B, SCN2A, SCN3A, SCN8A, SLC35A2, SLC9A6, STXBP1, TFE3, TSC1, TSC2
Column: 41598_2024_67594_MOESM14_ESM.xlsx-Table_S4-Table_S4_GOF_gene_list_from_three_databases

Paper: PMC11254927
